Paper: PMC13631281
Gene lists read by software from the paper's tables and supplementary files (Rummagene). Names were converted to human gene symbols, whatever the organism studied; row order is not kept.

Column: 41514_2026_430_MOESM1_ESM.pdf-1-Unnamed_2
Genes (10): AGER, E2F1, FGFR2, KLHL1, MED1, PBX2, RNF5, SNX12, TERT, TEX11

Column: 41514_2026_430_MOESM1_ESM.pdf-6-HLA-A
Genes (11): BAG6, C12orf57, ERC1, H1-5, H4C1, NKAP, PSMD1, TBX3, VARS1, ZFX, ZNF34

Column: 41514_2026_430_MOESM1_ESM.pdf-8-SMIM
Genes (10): CHRM3, CSN3, FGFR3, H2BC1, H2BC7, H4C13, MSRB2, PLEK, SFR1, TRPC3

Column: 41514_2026_430_MOESM1_ESM.pdf-10-HIBAD
Genes (11): CYRIB, EBLN1, FUT1, H2BC5, H3C3, INA, LDAH, MAFF, POLD3, RSPO3, STN1

Column: 41514_2026_430_MOESM1_ESM.pdf-16-Symbol
Genes (10): BCL11A, CLPTM1L, COL17A1, EIF2S3, KLK3, POLD3, SLC7A3, WDR11, WNT4, ZBTB38

Column: 41514_2026_430_MOESM1_ESM.pdf-17-Unnamed_0
Genes (14): AGER, E2F1, FGFR2, ILRUN, KLHL15, LDAH, MAFF, MED12, PBX2, PLA2G6, RNASEH2B, RNF5, SNX12, TEX11

Column: 41514_2026_430_MOESM1_ESM.pdf-18-Unnamed_0
Genes (14): BTN3A2, CIMAP1A, EGFL8, FOXO4, GPSM3, HNF1B, JAZF1, KLF13, MSH5, NLGN3, NUDT3, PRRC2A, RIC8A, WT1

Column: 41514_2026_430_MOESM1_ESM.pdf-19-GSTO2
Genes (13): CFAP43, DLG3, ITPRIP, LSM2, LZTS2, ODAD2, POU5F1B, RAI2, SBF2, SMIM29, SYAP1, TXLNG, VPS13B

Column: 41514_2026_430_MOESM1_ESM.pdf-20-GSTO1
Genes (14): BLTP3A, CCHCR1, CCNE1, CFAP58, CXorf65, EXOSC9, H2BC15, HMGA1, MKX, PACSIN1, PPT2, SEMA4G, SNRPC, ZSCAN31

Column: 41514_2026_430_MOESM1_ESM.pdf-21-OR2B2
Genes (13): BBS7, BTN2A1, DES, EEFSEC, H1-5, HLA-A, JARID2, NECAB3, PRRT1, STK3, TAX1BP1, VARS1, XKR6

Column: 41514_2026_430_MOESM1_ESM.pdf-22-Unnamed_0
Genes (15): BAG6, BORCS5, COLEC10, DNM3, DUSP1, EFEMP1, ERC1, H2AC16, H4C1, HOXA13, HSPA4, NKAPL, SORCS1, TBX3, ZNF341

Column: 41514_2026_430_MOESM1_ESM.pdf-23-Unnamed_0
Genes (11): BET1L, GMEB2, MRPL43, NOTCH4, PDCD11, RPS10-NUDT3, SMAD3, SMIM43, TRIM38, ZKSCAN4, ZSCAN26

Column: 41514_2026_430_MOESM1_ESM.pdf-24-Unnamed_0
Genes (15): CDC42, CRISPLD2, CSNK2B, FGFR3, H2BC13, H2BC7, H4C13, HLA-DQB1, MSRB2, NKX3-1, PLEKHM3, POU5F1, SLF2, TMEM184B, TRPC3

Column: 41514_2026_430_MOESM1_ESM.pdf-25-Unnamed_0
Genes (15): CHRDL1, DNAH11, GPANK1, HABP4, HIVEP3, LOXL1, PCGF6, POFUT3, PSORS1C2, SFTA2, SMAD7, TRIM26, TRIM31, TWNK, XKR9

Column: 41514_2026_430_MOESM1_ESM.pdf-26-Unnamed_0
Genes (16): CSRNP3, EBLN1, EHMT2, GREM1, H2BC5, H3C3, HIBADH, LY6G6C, RSPO3, RUVBL1, SEMA3D, STN1, TAF5, TCF19, TRAM1, VCL
